Paper: PMC13703304
Gene lists read by software from the paper's tables and supplementary files (Rummagene). Names were converted to human gene symbols, whatever the organism studied; row order is not kept.

Column: v1.xml-Table_2-PCD_Cultures
Genes (12): CCDC39 CCDC40 CFAP300 DNAAF1 DNAH11 DNAH5 DNAI1 FOXJ1 HYDIN ODAD2 RSPH4A TTC12
